Paper: PMC9858439
Source: Rummagene, which extracts columns of genes from supplementary tables. Genes are given as human symbols even where the study used another organism, and not in the table's order.

Column: IENZ_38_2166035.nxml--ALDH_isoform
Genes (5): ALDH18A1, ALDH1A1, ALDH1A3, ALDH1B1, ALDH7A1
